Paper: PMC4336699
Gene lists read by software from the paper's tables and supplementary files (Rummagene). Names were converted to human gene symbols, whatever the organism studied; row order is not kept.

Column: 12864_2015_1233_MOESM10_ESM.xlsx-Table_S6-Unnamed_8
Genes (82): NSD2, COL6A6, CD163, ADAMTS14, ERVW-1, TRAPPC10, TMEM126A, USP48, METTL22, TRIM9, PSG6, PTPN3, SLC22A3, ZNF843, CHAF1A, KLHL32, EFCAB8, NUDT15, TRIM66, FAT1, PSG3, C5, FLRT3, INTS1, LAMA5, UNC13D, DHX34, OTOL1, PRR35, USP6NL, POLRMT, MEGF11, SYN1, RTP4, PHIP, FABP1, RAD9B, DNA2, SPTY2D1, MDGA1, RDH14, NDST3, JMJD1C, GRHL2, GPI, ZNF208, F8, DDX11, ZNF618, IQSEC1, PPP3R2, ATP6V0D1, HIPK3, ITM2B, PRR14, HBM, TIMM17B, PPM1F, SNX25, ITGA7, MTNR1A, PCDHA13, LPP, DPP4, MUC6, POM121, VCX, PALB2, GSTM4, CRNN, AQP3, SH3BP2, QRICH2, MYO10, ARFGEF2, PKD1, SLC13A1, ZNF33B, CCNI2, IZUMO3, FBLN2, PPP1R9A

Column: 12864_2015_1233_MOESM8_ESM.xlsx-Sheet1-Unnamed_1
Genes (12): DCANP1, OR5AR1, SLC22A24, CENPM, FAM187B, TOR1AIP1, SLC6A18, GUCA1C, MARCHF10, SLC22A10, NLRP8, USP29

Column: 12864_2015_1233_MOESM5_ESM.xlsx-Table_S2-Unnamed_3
Genes (56): SLC6A18, DCANP1, USP17L15, NUCB2, ZNF568, C5AR1, OR52N4, GUCA1C, CCDC32, ZNF117, MYL12B, LIN37, CENPM, SLC22A10, USP29, KCNJ16, TLE4, ANKDD1B, CIMIP2A, LYLDT1, CYP2D6, DSC3, MAGEB16, AMPD3, CEACAM21, ALDH3B2, NIBAN3, TMEM216, ODF2, H2BW2, ITPR3, NBPF8, CEP89, KRT37, VPS13B, SLC35G6, TRPT1, SAA1, PSRC1, OR2L8, TOR1AIP1, MROH5, UBE2NL, CASP12, PIGN, FAM187B, PRSS48, MPP2, SLC22A24, OR5AR1, HLA-DQB1, NLRP8, MUC19, TLE2, CYLC2, SLC7A11

Column: 12864_2015_1233_MOESM5_ESM.xlsx-Table_S2-Unnamed_8
Genes (12): PIGN, CYP2D6, CEACAM21, ZNF568, NIBAN3, TLE4, KCNJ16, DSC3, CCDC32, SAA1, ODF2, NBPF9

Column: 12864_2015_1233_MOESM5_ESM.xlsx-Table_S2-Unnamed_13
Genes (6): KCNJ16, ODF2, SAA1, TLE4, NBPF9, CEACAM21

Column: 12864_2015_1233_MOESM6_ESM.xlsx-Table_S3-Unnamed_3
Genes (61): RBBP6, RETNLB, ACTN2, CYFIP2, B3GNT6, KRTAP7-1, SLC37A4, ITIH5, ATG3, DCHS2, PROSER3, COL18A1, TRIL, CREB3L1, OPLAH, OR4L1, TMEM216, PLEKHA2, SEBOX, CD200R1L, NOP16, DCP1A, XKR5, KCP, NCAM1, MYO7A, RECQL4, VSIG10L, SLC46A1, CD207, SLC38A3, DCAF7, CEACAM20, NEFL, PYGL, JRK, OR11G2, NLRC3, COL6A5, ZNF761, CTU2, PADI6, PKD1L2, KRTAP29-1, SON, NR2E3, KMT2B, CHST15, ZNF516, HSH2D, RABEP1, STIMATE, ALG9, A2ML1, GPATCH4, EFCAB13, ZNF852, TMEM63C, CLTCL1, SENP3, KRT24

Column: 12864_2015_1233_MOESM6_ESM.xlsx-Table_S3-Unnamed_8
Genes (23): CHST15, KCP, JRK, ALG9, TMEM216, ZNF761, NCAM1, ITIH5, RBBP6, CYFIP2, CEACAM20, PYGL, SLC37A4, SLC46A1, CLTCL1, CTU2, NR2E3, GPATCH4, RABEP1, COL18A1, CD200R1L, NOP16, A2ML1

Column: 12864_2015_1233_MOESM6_ESM.xlsx-Table_S3-Unnamed_13
Genes (6): CEACAM20, SLC37A4, ZNF761, NCAM1, CYFIP2, JRK
